Gene lists read by software from the paper's tables and supplementary files (Rummagene). Names were converted to human gene symbols, whatever the organism studied; row order is not kept.

Genes (34): HNF1A MAF BCL6 TBP SRY ZNF384 PDX1 NOBOX GLI1 IRF2 PPARA ZBTB16 CREB1 YY1 TFAP4 DMRT3 HOXA7 POU3F2 HIC1 ZBTB14 NR6A1 PBX1 SOX9 MYB NFIL3 FOXP1 TRIM63 SF1 MAZ ZBTB7B TBX5 RORA HLF MEIS1
Column: pone.0093853.s014.xlsx-S9-Table_S9_TFBSs_significantly_different_in_regression_coefficient_between_LT-_and_ST-HSCs_Class_B
Caption: 49 and 42 in Class A and Class B, respectively () (Tables S8 and **S9**)  TFBSs significantly different in the regression coefficient between LT- and ST-HSCs (Class B). (XLSX)  Click here for additional data file

Paper: PMC3977923
